Paper: PMC4306819
Source: Rummagene, which extracts columns of genes from supplementary tables. Genes are given as human symbols even where the study used another organism, and not in the table's order.

Column: awu348.nxml--Unnamed_15
Caption: were male. Detailed clinical features and the results of clinical investigations are shown in **Table 1**  Clinical presentation, laboratory investigations and exome sequencing results for 35 patients with unexplained ataxiaSACSKCNC3SPG7TUBB4Amosaic c.900C>A:p.Met300IlesNPC1SLC1A3ZFYVE26WFS1FASTKD2ZFYVE27WNK1KCNB2ABCB7No candidate variants
Genes (13): ABCB7, FASTKD2, WFS1, SACS, ZFYVE27, WNK1, KCNB2, SLC1A3, KCNC3, ZFYVE26, NPC1, SPG7, TUBB4A
